Source: Rummagene, which extracts columns of genes from supplementary tables. Genes are given as human symbols even where the study used another organism, and not in the table's order.

Genes (26): AIP, ALK, APC, ATM, AXIN2, BAP1, BARD1, BLM, BMPR1A, BRAF, BRCA1, BRCA2, BRIP1, CASR, CCND1, CDC73, CDH1, CDK4, CDKN1B, CDKN1C, CDKN2A, CEBPA, CHEK2, CTNNA1, DICER1, DIS3L2
Column: fonc-15-1568205.nxml-Table_1-Molecular_diagnosis_panel

Genes (26): EGFR, EPCAM, EPM2A, FAN1, FH, FLCN, GALNT12, GATA2, GPC3, GREM1, HOXB13, HRAS, KIT, KRAS, MAX, MEN1, MET, MITF, MLH1, MLH3, MSH2, MSH3, MSH6, MUTYH, NBN, NF1
Column: fonc-15-1568205.nxml-Table_1-Gene-candidate_panel

Genes (26): NF2, NOTCH2, NOTCH3, NRAS, NTHL1, PALB2, PDGFRA, PHOX2B, PIF1, PIK3CA, PMS1, PMS2, POLD1, POLE, POT1, PRKAR1A, PTCH1, PTEN, RAD50, RAD51C, RAD51D, RB1, RBL1, RECQL4, RET, RNF43
Column: fonc-15-1568205.nxml-Table_1-Unnamed_2

Genes (25): DIP2B, DUSP10, RUNX1, SDHA, SDHAF2, SDHB, SDHC, SDHD, SMAD4, SMARCA4, SMARCB1, SMARCE1, STK11, SUFU, TELO2, TERT, TGFBR2, TMEM127, TP53, TSC1, TSC2, VHL, WRN, WT1, XAF1
Column: fonc-15-1568205.nxml-Table_1-Unnamed_3

Genes (25): ACTR1B, ALCAM, APEX1, ARFGEF2, ATF1, ATXN2, B9D2, BMP2, BMP4, BMP5, BORA, CABLES2, CCND2, CD44, CDKN2B, CHRDL2, COL4A2, COX14, CRTC3, CTNNB1, DCLRE1C, LRP1, MACC1, POU2AF2, POU2AF3
Column: fonc-15-1568205.nxml-Table_1-Unnamed_4

Genes (25): EDN1, EIF3H, ERCC1, EXO1, FANCC, FANCE, FEN1, FKBP5, FMN1, FUT2, GLI3, GNL1, HHIP, HNF4A, IL12RB1, KDR, KLF5, LAMA5, LAMC1, LGR5, LIG1, LIMA1, LIMK2, PHETA1, RTEL1
Column: fonc-15-1568205.nxml-Table_1-Unnamed_5

Genes (25): MAMSTR, MGMT, MRE11, MYC, MYO3A, NABP1, NCAPG, NXN, OGG1, PIAS1, PITX1, PLCB1, PLGLB2, PNKD, POLD3, POU5F1B, PRDM1, PREX1, PTPN1, PTPN12, RBBP8, RHPN2, RPS20, XRCC2, ZAP70
Column: fonc-15-1568205.nxml-Table_1-Unnamed_6

Genes (24): SBF2, SEMA4A, SF3A3, SFMBT1, SH2B3, SHROOM2, SLC15A4, SLC6A18, SMAD6, SMAD7, SMAD9, SMARCD1, TBX3, TCF7L2, TFEB, TLE4, TMBIM1, TMEM59, TNS3, TOX2, TP53BP1, TTC22, VTI1A, WNT4
Column: fonc-15-1568205.nxml-Table_1-Unnamed_7

Genes (13): BARD1, BMPR1A, ERCC1, EXO1, FLCN, IL12RB1, MLH1, MSH6, NOTCH3, NTHL1, OGG1, PTCH1, SMAD9
Column: fonc-15-1568205.nxml-Table_3-Gene

Genes (43): APC, ATM, BARD1, BLM, BMPR1A, BRCA2, BRIP1, CDH1, CHEK2, CRTC3, CTNNB1, EGFR, ERCC1, FANCC, FH, FLCN, FUT2, GPC3, KDR, MLH1, MRE11, MSH2, MSH3, MSH6, NBN, NF1, NTHL1, PALB2, PDGFRA, PHOX2B, PMS1, PMS2, POLD1, POLE, PTCH1, RAD50, RAD51C, SH2B3, TBX3, TCF7L2, TP53BP1, TSC2, WRN
Column: Table1.docx-0-Gene

Genes (49): APC, ATM, BARD1, BLM, BMPR1A, BRCA2, BRIP1, CDH1, CHEK2, CRTC3, CTNNB1, EGFR, ERCC1, EXO1, FANCC, FH, FLCN, FUT2, GEN1, GPC3, IL12RB1, KDR, MLH1, MRE11, MSH2, MSH3, MSH6, NBN, NF1, NOTCH3, NTHL1, OGG1, PALB2, PDGFRA, PHOX2B, PMS1, PMS2, POLD1, POLE, PTCH1, RAD50, RAD51C, SH2B3, SMAD9, TBX3, TCF7L2, TP53BP1, TSC2, WRN
Column: Table2.docx-0-Filter_A_-_ACMG_AMP_Classification

Paper: PMC12127813
